Paper: PMC8193625
Gene lists read by software from the paper's tables and supplementary files (Rummagene). Names were converted to human gene symbols, whatever the organism studied; row order is not kept.

Column: main.nxml--Unnamed_0
Caption: in sternal cartilage and was co-expressed with COL1A2 (r = 0.760) in sternal bone (**Table 3**)  The correlation of COMP, MMP13, and SPARC expression with other genes expression in duck sternaSamplesSternal cartilage(n = 24)COL10A1COL1A2CTSKCOMPMMP13SPARCSternal bone(n = 18)
Genes (6): COL1A2, CTSK, SPARC, COMP, COL10A1, MMP13
